Paper: PMC11484321
Gene lists read by software from the paper's tables and supplementary files (Rummagene). Names were converted to human gene symbols, whatever the organism studied; row order is not kept.

Column: 13148_2024_Article_1755.nxml-Table_2-Symbol
Genes (40): ARHGAP36 ASPG AUTS2 CBLC CDH4 CDKL4 CLDN6 CRMP1 DNMT3A DOK7 DPEP3 ELAVL2 EMILIN3 EPS8 FANK1 FGFR2 FRRS1L GNAL GORAB H1-1 HOXC5 HTR1A KLK1 KLK7 LDLRAD4 OLIG3 PHACTR3 PNMA2 PPP1R14A RESP18 RSPH14 RTKN SALL1 SFTPD SRGAP1 STEAP1 TMEM176B TMEM278 TPM2 TTBK1

Column: 13148_2024_1755_MOESM2_ESM.xlsx-Supplementary2-Unnamed_10
Genes (311): ACD ACOT11 ADAMTS8 ADAP1 ADCY9 ANKRD33 AQP5 ARHGAP36 ARID3A ASCL2 ASPG ASXL3 ATP8A2 AUTS2 BARHL1 BCAR3 BDNF C11orf86 C22orf31 C2orf81 CACNA2D3 CACNG2 CAD CALY CASQ2 CASTOR1 CASZ1 CATSPERE CBLC CDH4 CDK5R1 CDKL4 CECR2 CELSR1 CFAP44 CHD6 CHEK2 CKLF CKM CLDN6 CMIP COL1A1 COL23A1 COL26A1 COMP COPS9 COX6B2 CR1L CRMP1 CSMD1 CTR9 CUEDC1 CUX2 CYP1B1 CYP4F2 DACT3 DCUN1D4 DEAF1 DEFB115 DHRS12 DIP2C DLGAP1 DMRTA2 DNMT3A DOK7 DPEP3 DRGX DYNC2I1 EHMT1 EIF4A2 ELAVL2 EMILIN3 EN1 EPB41 EPHB2 EPOR EPS8 EVX2 EXD3 FANK1 FAT3 FBLN1 FBRSL1 FBXL7 FBXO42 FFAR2 FGFR2 FLT4 FOXF2 FOXI2 FRRS1L FZD9 GATA6 GATD1 GDF1 GFRA2 GHSR GLI2 GLT8D2 GNAL GORAB GP5 GPR25 GRHL3 GRIN2D GSR H1-1 H2BC11 HCN1 HELZ2 HEYL HOXA2 HOXC5 HTR1A HYAL1 IGFBP3 IGSF9B IHO1 IL15RA IL17D IL17RB INA INSL3 IRAG1 ISL1 JADE1 JPT2 KAZN KCNJ5 KIAA0232 KIF1A KLK1 KLK7 KRTAP5-11 LAMP3 LCN10 LDLRAD4 LEP LHX2 LOC105370706 LOC105373071 LOC105373091 LOC105375604 LOC105378148 LOC107986675 LOC107986800 LOC124901001 LOC124903061 LOC124903566 LOC124904970 LRRC24 LRRC27 LY86 MAP3K10 MAP4K2 MDFI MDGA1 MDGA2 ME1 MN1 MPO MRPL3 MTUS2 MUC5B MXD4 MYO15B MYT1L NAGK NBPF1 NCOA5 NDUFB7 NEUROG3 NGEF NHSL3 NKAIN4 NKX1-1 NKX6-2 NOXO1 NRG2 NTM NTRK3 NXPH1 OLIG2 OLIG3 ONECUT1 ONECUT2 ONECUT3 OR4C46 OSBPL5 PACS2 PACSIN1 PANX2 PCDHA13 PCDHGA9 PDK4 PHACTR3 PHF21B PIEZO2 PLA2G5 PLEKHD1 PLEKHG4B PLK1 PLXNA1 PLXND1 PNMA2 POLD1 POU2AF3 PPARA PPP1R14A PPP1R3D PPP6R3 PRAC1 PRKAR1B PRRX1 PTPRN2 PXDC1 PYY QSOX2 RAB8A RAP1GAP RAPGEF1 RBFOX3 RESP18 RGL3 RGS12 RHBDF1 ROR2 RSPH14 RTKN SALL1 SASH1 SCNN1D SEMA6C SFTPD SGPP2 SGTA SLC19A1 SLC45A4 SLC6A5 SLC9A1 SLURP1 SNAP91 SNPH SOHLH1 SORCS2 SOWAHC SPATA31G1 SPMIP5 SPON2 SPRY3 SRGAP1 SRGAP3 STEAP1 STK24 TACC2 TAF1C TBC1D16 TBC1D24 TBX3 TEDC1 TEKT4 TEX22 TFPI TIAM1 TLE6 TMEM176B TMEM200C TMEM278 TMEM51 TNFRSF10C TNFRSF18 TNK2 TOLLIP TP53I13 TPD52 TPM2 TPTE TRIL TRIM65 TRIM71 TRO TSGA10IP TSPAN9 TTBK1 TTLL8 TUBA3E TUSC2 UBALD1 UBASH3A UBR1 UBR3 UNC5A UNCX USP17L22 VAX2 VIPR2 WDR86 ZFP37 ZFPM1 ZFR2 ZIM3 ZNF317 ZNF467 ZNF524 ZNF534 ZNF541 ZNF567 ZNF724 ZNF783 ZNF880 ZSCAN23
